Paper: PMC9763236 (part 1 of 3)
Gene lists read by software from the paper's tables and supplementary files (Rummagene). Names were converted to human gene symbols, whatever the organism studied; row order is not kept.

Column: 41525_2022_344_MOESM7_ESM.xlsx-Singapore-symbol
Caption: of Type 1 through Type 4 gnomAD variants were generated for each of the 2**6**  Dataset S6
Genes (2107): CERKL LAMC2 DNAH10 ADGRG2 DAAM2 SGCD GDAP2 SERPINA1 TGDS TACR3 ALPK3 CRLF1 CHRND HADHA SLC24A1 CYB5R3 IL17RA L2HGDH PHKB REL NBAS PLOD2 MADD LEMD2 EMC1 GRM6 SLC35A1 KIAA0586 ADAMTS3 TOP3A SEMA4A TRAPPC11 NUP107 TEX11 ERCC6L2 HSD17B4 EIF2B3 KERA TPO CPA6 TMEM107 ADK COL11A1 MSH6 DNAJC3 CDT1 EIF2B1 CRB2 PLEKHG2 YARS2 GPIHBP1 C2orf69 MRPS2 MTHFD1 LRTOMT ATM RARS1 GBA2 LRRC56 VPS33B COQ8A HTT C19orf12 AFF2 PINK1 SLC3A1 WDR45B EMG1 ORAI1 CHSY1 FKRP LRIT3 CEACAM16 ORC6 TTI2 IGHMBP2 TET2 D2HGDH ELP1 VRK1 CC2D2A DDR2 ZFYVE26 RSPH1 MASP1 SLC34A3 MME SLCO2A1 PLK4 PGAP3 INPP5E TIAM1 AGK ITGB2 NGF CLCNKB CANT1 PCSK1 TAT PIGU STAT2 SELENON CYC1 DDOST CD55 AQP2 TG MFN2 PIGV SLC9A1 AICDA NPHS2 KLC2 PDE6C SOST TARS2 EXOSC2 SLC1A1 PEX12 IFNGR2 ADAM22 RPL3L SYNE1 CA12 SPRTN AFG2B CACNA1F CYBA GYS2 CDC14A SZT2 FASTKD2 SLC24A5 VARS2 GFM2 COG5 ABCA3 OGDHL AMACR ANTXR1 KLKB1 XPNPEP3 MYH11 HTRA1 LDLR INSR TP53RK DOLK PHOX2A KIF12 PRDM5 HIBCH ATR SERPINF1 ANGPTL3 PISD IBA57 VPS33A COA7 DDHD2 RIPK4 FLG2 LMBR1 NLRP1 EXT2 ATP8B1 FBXO7 SASS6 NDUFA8 NUBPL SCYL1 C8A CTH LRMDA DRAM2 PI4KA RIMS2 MEFV HESX1 MAPT CFAP69 PYCR1 POPDC1 WDR81 ITGA7 MYO5A FGFR3 FGG KIF14 DDX59 KRT5 C2CD3 PARK7 COLEC10 BBS1 GFM1 GBE1 NDE1 CEP78 C12orf57 TBC1D8B ALG6 COX4I1 HGF RMP64 LMOD3 KLHL7 MYF5 GSS ABCB4 GOSR2 DDC CCDC88C CFAP44 PAX7 FRAS1 PGM3 NPC1 ARG1 DNAH2 MSMO1 PKLR PC ALPL AP4M1 BBS2 ST3GAL5 ZAP70 DRC1 ALMS1 SPEG MFSD2A DHTKD1 OTUD5 ERCC3 TMC1 FREM1 TCAP BSCL2 CEP152 ZSWIM7 CTSF SLC12A6 F11 RAG1 EYS AP4B1 GUSB WNK1 LMOD2 GMPPA HOXC13 KCNQ1 MOCS2 MERTK TTC5 EVC TTC21B CYP2U1 FSIP2 DNAAF2 CYP11B2 FCHO1 EVC2 AAAS FCSK PLEC DEGS1 CD3G SH3TC2 SLC26A3 CD8A CFAP91 TPK1 RCBTB1 PARS2 INVS CDH11 RYR1 BRF1 SERPINE1 ALG2 TRIP4 SLC26A2 NEB GFI1B AGA RAD51C WDR62 ALX1 FAT4 PIEZO1 QARS1 CYP24A1 SMOC1 TBX22 IYD VAC14 TRAPPC2L REN GDF6 TRIP11 POLG COX6B1 CFAP58 DNAH5 CFAP43 PLEKHG5 CTSA ARSG IARS1 PEX6 TMIE BTD BLOC1S5 MBD4 NHLRC1 SUFU TMC8 FXN POMT2 CASP14 MUTYH B3GAT3 VIPAS39 TNFRSF13B PDSS2 STRA6 F13A1 POMC SPG7 GALT PRSS12 GJB2 GLDC WNT1 LIPH HSPA9 TSFM EPS8L2 NEFL GJB6 PDX1 CC2D1A ITGB6 HSF2BP SLC2A10 CEP290 FMN2 SLC6A5 HAX1 CUBN ANKLE2 SBF1 FCN3 ADARB1 MICOS13 RNASEH1 MMAA PRKN SLC25A19 SLC4A1 SLC12A2 EPCAM SPART SPPL2A BUB1B NECTIN1 ALDH3A2 OTOF NDUFV1 CIITA BHLHA9 ACOX2 CSF1R CRB1 TTC7A DGUOK CHST3 SLC7A7 PIGP ABCD4 TRIT1 RAX CCDC32 WHRN JUP CKAP2L CLPB RARB RP1L1 TECTA GNE B4GALT7 ABCC6 VPS45 SLC11A2 ERCC2 NCAPD3 ARSA CTDP1 COX6A1 AHI1 MPL POLR3A PPIB IGF1 DPM1 SI DOCK2 PLA2G6 SLC25A20 SBF2 COLEC11 BLTP1 TNXB GNPTAB KLHL40 ORC4 XRCC4 KCNJ11 DHCR24 NUP133 ASAH1 NBEAL2 CDH23 SCN5A ZNF335 FGB COL27A1 ERCC1 GUCY2D UNC13D PRSS56 TNFSF11 USH2A METTL5 TANGO2 MTO1 GALC SDCCAG8 TBCE SDHA GBA1 SORD LIPA KARS1 MICU1 SCNN1G LAMC3 ARHGDIA CFAP45 CLDN19 TBCK TUBGCP6 B4GALNT1 STRADA NDUFS1 TBC1D24 GOT2 OTOA PAPPA2 PRUNE1 PSMB10 DNAAF4 ZNFX1 SDHB LDLRAP1 GNPTG GGPS1 USH1C RNPC3 SETX ABCA1 SPG21 LTBP2 INTS1 KRT1 BCHE PDE2A MMAB RAD50 SGCG TCF12 DNAJB2 LEPR MYH3 HAVCR2 RP2 TBC1D2B IGLL1 HMOX1 CYP2C19 NSUN3 TEX15 CIROP PRKRA SCN9A DPM2 MYO5B CWC27 GLUL TAP2 GRN POLRMT CPSF3 MTFMT TPRKB OCA2 SLC5A5 KNL1 SLC12A5 AOPEP DYNLT2B AIMP2 PIBF1 FLAD1 JAK3 TREH APOE COL9A3 ACADS PCYT2 HPS5 ASL SMPD1 GJC2 SMOC2 TJP2 P3H2 IFNAR1 PIGH HBB MYH2 PNPT1 ROGDI NTRK1 TF ERCC6 ALDH18A1 CLCF1 SEC24D CCDC8 EPG5 LTBP3 ARMC9 DNAI1 UNC45B PEX2 NT5C2 MYO1E IDUA NFS1 IFT54 CHMP1A GLB1 LIM2 LTBP1 VPS53 IL11RA GALNT3 ATF6 SDHD TRAPPC9 PXDN COL17A1 HADH ST3GAL3 FAM149B1 PAPSS2 PPP1R21 ABCA2 SPINK1 OSTM1 PLAA SLC34A1 NCKAP1L DSC3 CBS IQSEC1 SLC4A11 JPH2 MKS1 STAG3 DES CLN3 MTHFR MAK ZNF469 VPS13C DYNC2H1 PDZD7 DHH FKBP10 CLDN10 LPAR6 PSAP CHST14 PTPRO PAX1 ITPR1 MYBPC3 ANK3 CYBC1 IL6R RRM2B IFT122 GPSM2 LCA5 PTH PLVAP TYROBP SLC39A13 EIF2B4 HJV LIG3 ALS2 C6 ABCA12 NBN WDR35 ALDH4A1 EMP2 RNASET2 CA5A ZNF142 CFAP47 DIS3L2 DNAAF3 SFTPB SLC2A9 NEK1 ALOXE3 PCDH12 SH3PXD2B SERAC1 TALDO1 FOXN1 IL17RC NDUFAF2 RSPO4 GPNMB DNAAF5 MRPL44 BPGM BCAS3 NEMF CACNA1D GPR179 POLR1C DRC2 PIP5K1C BBS12 STAC3 BMPER KYNU LIG1 AMT CEP55 AGPS ABCC9 DCT INPP5K TFR2 PANK2 DLL3 PSMB8 BMPR1B CNTNAP2 GALK1 TDRD7 SCUBE3 LARP7 ANKS6 C1QBP PRDM12 AGL RTTN CLEC7A CFH SERPINB8 CYP7B1 GHSR IFIH1 PLXNA1 ZNF341 LMBRD1 SLC52A3 FANCB ITPA DNMBP PRPH2 ACE PSAT1 IFT80 CEP120 SLC6A6 TIMMDC1 AFP ZNHIT3 ETHE1 IFT52 CPN1 ALG13 RBBP8 ST14 NEK9 SPINK5 CRADD IFT172 F12 WDR72 PRMT7 DSP IFT56 ALB DNAH17 PLOD1 TUSC3 SLC26A4 SLC17A5 ATP5F1D KATNIP PFKM PLCB4 POPDC3 LRPPRC PSMC3IP B3GALT6 IMPA1 POLR3GL HSD17B3 IGSF1 POLE TTLL5 TPP2 COQ4 STX3 FAR1 FLI1 SLC24A4 GNMT NAGA ROR2 PEX3 TMEM216 CACNA1B VPS51 ADA KRT14 DCHS1 MCCC1 HACE1 TNFRSF10B NPHP4 MYMK FGA IL12RB1 CWF19L1 ACBD5 CTU2 M1AP CHRNE SARS2 APTX RHO HSPG2 CNTNAP1 NALCN CYP26C1 WNT10B GLA ATP7B IKBKB FANCI KIAA0753 ARHGEF9 ACAT1 ACY1 SNX14 MYO9A DMP1 POR TASP1 MFF MAB21L1 RPGRIP1L KCNJ16 ADD3 CASR OPN1LW RPE65 CD27 MAP3K20 GYS1 VARS1 LGI3 RDH5 TYK2 HPSE2 NEK10 TBXAS1 PRICKLE1 ADAMTS2 COL6A3 NRCAM TSPYL1 UGT1A1 EOGT CTNS GNRHR CFAP300 POMT1 KPTN KLHL3 LIPE LGI4 NPHS1 WARS2 TGFB1 SVIL GGCX PUS7 UFM1 IVD RNF170 ADAMTS13 FGF3 CAD FOXRED1 MESD OSGEP LARGE1 CIT CABP4 RAPSN L1CAM MAN1B1 MSH4 CLDN14 FITM2 LRBA SLC35A3 DHX38 NCF4 PCDHGC4 CNGB3 HKDC1 SLC6A17 F2 TRPM6 TPP1 CARMIL2 SLC52A2 LZTR1 PIGW PEX10 TMEM126B ZFP57 DOCK6 VPS35L MTRR FKTN PIDD1 UFC1 FANCA MMADHC VPS41 LAMB2 NDUFC2 SGSH MIPEP PPT1 TENM3 COA8 SPTA1 ERCC4 WBP2 GMPPB KY INS CYP4V2 MTRFR GLI1 DZIP1 SRD5A2 RELT DNM1L G6PC1 ADSS1 MFRP CSF2RB MPZ UQCC2 DLAT MUSK SAMD9 ELOVL4 TCTN2 GTPBP3 COL13A1 SNX10 SERPINA6 CHRNG ADAR PJVK SLX4 CTC1 ZNF408 FGF5 CHM FRRS1L CCDC174 MEGF8 UGP2 DYM FERMT3 CEBPE FYCO1 CHRM3 TUBB8 DMGDH FLNB PLCZ1 PPARG SLC25A15 HID1 SLC25A1 SLC38A8 SCN4A NDUFAF3 MPDZ SKIC3 UQCRB TMEM94 OPA1 RAB28 ABHD16A PAX3 MCM4 SLC22A12 MTMR2 KCNJ1 NECTIN4 DBH SLC25A13 AMPD1 CACNA2D2 CP MMUT DPY19L2 YARS1 SYT2 ATP6V0A1 PDE10A NR2E3 LDHD ELOVL1 FLVCR2 IL17RD CFAP53 PLD1 EDN1 RLBP1 FUT8 GP6 GHR CDC45 LCAT CLCN2 NT5E TYRP1 FOCAD ATP13A2 TKFC THRB LRIG2 CYP27B1 AIFM1 NKX6-2 GH1 PMPCB LYRM7 GALNS FAN1 TSHR CHRNA3 TBX6 IQCB1 ITCH KDM5B CPLANE1 B3GALNT2 UROD MBOAT7 FAM20C ATIC DONSON PIGN EXPH5 HARS2 MYO6 SLC30A9 FANCF MGP SMG9 DSG4 BTG4 POMGNT1 VPS13B PLCD1 NFASC ALKBH8 GEMIN4 DNAI2 CYP2R1 F8 UBA5 ALDH1A3 TRIOBP ALDOB MAT1A LRP4 CLCN7 MPLKIP BCS1L ALAD RAB23 CHKB TUFM CATSPER1 COG4 AMHR2 NOP10 NARS2 NDUFAF5 LRP5 PNPO ACAD8 SUN5 NUP88 CHST6 PAH CFAP251 DOCK7 SLC6A19 GFER SLC1A4 CASQ2 VMA22 ESPN ADGRG1 STT3A IRF8 LRPAP1 TERB1 GAA TAPBP AGPAT2 THG1L TRPM1 CFAP298 ACP4 PIK3C2A PIGC PNLDC1 COL7A1 TSEN2 PRDX3 WEE2 PEX26 COG6 ITGA3 PCDH15 DDHD1 EPRS1 ASPH OXCT1 PSPH BRCA2 HFE MCM3AP COX10 GAD1 COPB1 GPT2 ADAMTS18 OTOGL TECR SLC7A9 DYSF AARS2 HERC2 ATP6V0A2 AP4E1 BSND ADPRS DARS1 PRDX1 LRRK1 MYD88 NEK8 LIG4 MCCC2 VPS11 SCNN1A TREX1 DHPS COL18A1 FDFT1 MTR EXOSC8 RNF216 NRL DNAJC12 CD81 ZP1 MC4R ATP2A1 GALNT2 ISCA2 PTPN23 DST PRORP TOE1 GHRHR MSTO1 KRT25 CILK1 BMP1 SLC39A14 AEBP1 ZBTB11 PMS2 DYNC2I2 VKORC1 GLRA1 LINGO1 NME8 MYO18B SLC5A7 EGR2 NCF1 SLC36A2 HFM1 HYDIN GCGR REC114 PROP1 GPD1 IL1RN HIKESHI NUP93 DTNBP1 LAMA1 DNAJC21 GLYCTK XYLT1 SLC9A7 LAMA3 ADGRV1 IFT81 ETFA MARS2 DBT WFS1 RECQL4 ACAD9 IL7R F5 NDUFAF8 HOGA1 CFTR GNB3 RNASEH2B UVSSA NAXE CDK10 GUCY2C GIMAP5 CD19 TOGARAM1 NDUFA9 CNGB1 KIAA1549 COX4I2 SLC2A1 NTNG2 DCX COQ9 ARSK CNNM4 GALE KCNE1 LAMB1 CDK5RAP2 OCLN ATAD1 SERPINB7 AGT DGKE RAB3GAP2 DCDC2 GJB3 BAAT CRTAP CCDC47 PUS3 HLCS LYST CPAP ITGA2B SIL1 CDSN IDH3A CCDC39 TBCD SLC30A10 TUBGCP2 CYP1B1 ENPP1 TULP1 MANBA ASPM ADAMTSL4 SLC29A3 ARL13B COQ6 SPINT2 P3H1 MSH2 ROBO3 GON7 ADGRG6 TARS1 PPA2 SLURP1 PGAP2 NR1H4 CAST FREM2 USB1 MYLK KCTD7 PIGQ ABHD12 DHFR NDUFS2 PARN PNKP BEST1 FERMT1 PROS1 DZIP1L TAF8 PITRM1 BCKDHA ALOX12B EARS2 CTSD GNAT1 MARS1 MED25 HMGCL COL25A1 STAT1 RFXANK FUCA1 IL2RA CFL2 ARSL AGBL5 IDH3B FGD4 COL11A2 RETREG1 EDARADD CYP21A2 SLC22A5 KCNMA1 LMF1 ECEL1 CR2 HES7 ZMYND10 PCCB B9D2 CIB2 TMEM132E MCM10 GCK ATAD3A SLC6A20 HPDL SHMT2 OAT ACOX1 TMEM231 PLG TUBGCP4 DCAF17 WRAP53 SERPING1 ECM1 PYCR2 PLA2G7 PEX19 TRMT10C MOCOS COQ2 RNF168 PET100 ARSB SQOR MCM9 ABCA4 TCF3 FBP1 RPGRIP1 ACADSB CFAP52 MYL1 WDR73 GRIP1 MOCS1 ERLIN2 MPO MPZL2 UNG CFI ACAN CARS2 UNC80 NDUFS6 GPR101 PYGL F10 RFX5 SFTPA1 PEX7 OPA3 HPS6 BCORL1 MARVELD2 CRYAA BLM LMAN1 DOK7 SLC45A1 PNPLA2 LRP2 IL10RA ESCO2 ABCG5 HSD3B2 BRCA1 HERC1 NDST1 MPI STAMBP PGM1 MPV17 PIGG SCARF2 LMNA CCNO NDUFAF1 TPRN PIEZO2 APOB RELN AGTPBP1 C14orf39 HK1 NCF2 HR COLQ HYAL1 TKT PHKG2 F7 NPHP1 AMPD2 SLC5A6 AR RFC1 VWF DNAAF6 SPR HINT1 LIPC BLOC1S3 CA8 TCTN1 FANCL SC5D OPLAH NPR3 KLHL41 SLC34A2 SGPL1 COX15 GALM SMARCAL1 NIPAL4 IARS2 PIGK ETFDH CPS1 PATL2 COL4A3 AP4S1 AK2 LTBP4 CPAMD8 MKKS PERP SLC7A14 AARS1 PRODH CAPN1 GRM1 PADI3 NDUFAF6 ATG7 SFXN4 EMC10 POLH NGLY1 FECH PIGO MCPH1 MRPS16 C8B FA2H RBL2 CACNA2D4 DOCK3 C3 XDH QRSL1 PTPRC TECRL SMO CARD11 ELAC2 EXOC6B EIF2B2 BFSP1 CFAP65 RUSC2 MOGS TLE6 UBE2T JAM2 PGAP1 TULP3 ABCC2 DNHD1 ZMPSTE24 CEP112 ZIC3 SCO1 PIGT MLC1 RSPRY1 MSH5 LONP1 CREB3L1 LIAS DUOXA2 C2 TRMT1 VLDLR BPNT2 ALG1 CEP41 LAMB3 MMACHC TTPA HPS3 ADCY6 MYO15A PKHD1 EXOSC3 MYO3A ALDH6A1 MYO7A TYR B9D1 IFT43 GFRA1 XYLT2 GFPT1 MECR UBR7 UPB1 PEPD GNB5 TCTN3 GM2A RNASEH2A IFT74 GRHPR CRPPA ZFYVE19 ALG3 FANCC TTC12 ACADVL ACADM PTPN14 SEC23B ITGB4 TCN2 RARS2 FIBP FRMPD4 IMPG2 RTN4IP1 SPG11 FH CFP PIGM YIPF5 NMNAT1 DDX11 TAP1 NARS1 SNAP29 SLC18A3 KIZ CYP27A1 GATM ABCC8 POP1 SLC25A42 MMP20 ADA2 CABP2 CARS1 SAMHD1 MITF HGD LIPT1 GCNT2 DCPS VPS13A PMM2 CEP164 POLR1D STIM1 COG7 MLH1 AURKC SLC39A4 YY1AP1 CDAN1 CEP250 RUBCN KIDINS220 ANO5 DNAAF1 GRID2 TRDN DPYD PKD1L1 FKBP14 GCH1 DYNC2I1 CEP83 EML1 ALG8 GATA5 CAPN3 CD36 FMO3 SOX18 OTULIN TMEM67 FZD6 NCAPG2 FANCM PDSS1 BRAT1 GEMIN5 ACTL6B TCIRG1 HPGD NDUFS4 MYPN RXYLT1 RALGAPA1 QDPR GAMT RBCK1 GDF1 GINS1 CLN6 GLDN PDHB TSEN54 NSMCE3 AVIL CPT2 ANO6 EDNRB MAN2B1 NADSYN1 AUH ASPA CUL7 ODAD4 MTHFS MYORG PRLR DCC TRMT10A BBS4 ASCC1 TEX14 WASHC5 DOCK8 GPI GLRX5 FTO CSPP1 ENAM PLPBP TH AFG2A TMC6 NDUFA10 ETFB BCKDHB TGM5 BBS7 WNT10A SUGCT FDXR HHAT KCNV2 AASS SCYL2 MTX2 CD320 PRF1 DARS2 BAG5 PNP COL1A2 COL6A2 NDUFV2 IL36RN SYNJ1 AP3B1 DNAAF11 PDE6B WRN OBSL1 DNMT3B VPS37A VWA1 HPCA DUOX2 FIG4 UBE3B FBXL4 P4HTM WASHC4 ODAD2 SLC25A38 EDN3 FAM20A CPT1A BBS10 IL10RB ADSL DENND5A TAF6 ATP5MK NNT MEI1 SUMF1 MSRB3 CLN5 UQCRC2 TAPT1 DEAF1 ADAMTS17 DNM2 FARS2 NEU1 HEPACAM CYP17A1 ELP2 HACD1 DAG1 FLNA FLVCR1 PIK3CG SBDS CRYBB3 ILDR1 TBXT CD40 MAPKBP1 CA2 MED23 POMGNT2 LOXL3 KREMEN1 MSH3 GPAA1 NKX3-2 NSRP1 SLC37A4 TSEN15 DYNC2LI1 LHCGR MRE11 CLCN1 PCCA IFNGR1 AIPL1 SLC10A1 MVK PTPRQ AGXT ARPC1B TAF2 RP1 HEXB FOXE3 COLGALT1 STAR TRPV6 RAG2 CDH3 FOLR1 TTC29 SLC26A8 CHRDL1 VDR PTS AIMP1 CNNM2 MMP2 ARHGEF18 PIGS PIK3R5 OPN1MW TMPRSS6 AMH CNGA3 F13B TRMT5 PRG4 PIGB PLCE1 ADCY5 ERAL1 RTEL1 MAN2C1 METTL23 AGRN TRNT1 ZC3H14 MAGI2 TMEM237 RBP4 SLC35C1 WWOX NSUN2 PEX5 PDHX LINS1 IGFBP7 RIPK1 SPIDR CTSC ADAMTS10 PEX11B SEPSECS MTTP TXNL4A LPL ALG12 TMX2 SCAPER EFEMP2 SQSTM1 DRC4 APRT TECPR2 C5 POLR3B NDUFS3 DLD CCDC40 PDP1 NPR2 SP110 CEP135 KCNJ10 ZNF699 TRMU TYMP SLC13A3 PLOD3 ALDOA PROM1 LSS NADK2 MRPS22 MMP21 UMPS DNAJB13 TGM1 CEP57 NPHP3 ESRRB DHX37 SLC45A2 KRT83 PAM16 ALDH7A1 TRIM2 NOS1AP MMP13 RSRC1 LIFR LBR CSTA COASY PROC GPHN HADHB FANCE SMPD4 NR0B2 H6PD FBLN5 TMPRSS3 CHKA IFT140 LARS2 HARS1 ECHS1 FYB1 PDHA2 TMEM126A ERBB3 RINT1 CSGALNACT1 GTF2E2 ERCC5 AKR1D1 FTL CLCC1 LOXHD1 TBC1D7 PCNT PNPLA1 TSPEAR QRICH2 ARL6 MRPL3 NDUFS7 SLC5A2 PKDCC CRYAB AIRE C1QA FCGR3A COG1 MLPH HAMP HYLS1 PLA2G4A WDR19 AKR1C2 PHGDH ERCC8 COA6 SHQ1 HEXA DSC2 NLRP7 CD79A CTSK TK2 APC2 COL4A4 GYG1 RAB3GAP1 PRX EDAR ANO10 TRAPPC4 PLCB1 SPTBN2 ASS1 SPAG1 LPIN1 TNFRSF11B ZNF526 SLC39A7 GP1BB TTC21A SLC25A26 DNAH9 WDPCP HELLS TMTC3 CEP19 REEP6 STIL ADAT3 SKIC2 ROM1 NDUFA11 ACO2 SCNN1B MASP2 CCBE1 ARV1 ABCB11 LFNG DYNC1I2 SGCB EIF2AK4 SERPINC1 GLIS3 MESP2 EFL1 HPD STAT5B ORC1 FLG FAH UBR1 ATRX EIF2B5 SCO2 SLC10A7 INPPL1 IQCE PHYH ADAM9 TONSL SLC27A4 KIF7 SLC9A3 CFD EXTL3 TRAPPC6B GSR SURF1 SGO1 HTRA2 ALDH5A1 DIAPH1 HGSNAT TRAPPC12 SACS TDP2 P2RY12 HMGCS2 RPIA DNAH1 ZNF423 GCDH AMBN DCLRE1C COL6A1 SAG OTOG ANAPC1 ARL2BP SDHAF1 RDH12 GP9 TELO2 SLC13A5 MNS1 MYBPC1 SLC25A46 COX16 ARFGEF2 GLE1 CLRN1 RIN2 SLC2A2 CPOX AP5Z1 ASNS ODAD3 TMPRSS15 DPAGT1 MYH7 KIF1C PIK3CD ENO3 KIF1A NAXD TRIM37 KLK4 MFSD8 ODAD1 CD70 PNPLA6 CHAT TRIP13 CSTB NAGS SUOX SEC23A DSG3 HPS1 GDAP1 DMXL2 SLC12A1 PTH1R LIPT2 MLYCD GORAB SDR9C7 TTN NME5 POC1B KIAA0825 DNAH8 TTC8 WNT7A SLC19A3 HOXB1 TRAK1 IL6ST TOP6BL BBS9 MEGF10 SLC9A6 CDHR1 XPA SYNE4 CLDN16 DPYS SPATA7 MGME1 USP53 LAMA2 DHCR7 TPI1 ISCU CHRNA1 SHOC1 PADI6 DMD COQ8B ZBTB24 DDRGK1 FBXL3 DNAH11 SELENBP1 ANTXR2 SPEF2 RBM8A LHFPL5 DHODH PMFBP1 FANCD2 HSD3B7 DSG2 COL3A1 STRC CFAP410 ABCG8 ACTL9 VPS13D MMP9 UNC45A PUS1 SUCLG1 TIA1 GRM7 KIFBP SECISBP2 WDR4 AGTR1 FTCD ITGA6 EDEM3 PEX1 CYP4F22 TXNDC15 TTC19 GLRB RFT1 ITGA8 PPIP5K2 PYGM SLC12A3 SPTBN4 HMX1 NAGLU CENPF

Column: 41525_2022_344_MOESM7_ESM.xlsx-ChinaMAP-symbol
Caption: of Type 1 through Type 4 gnomAD variants were generated for each of the 2**6**  Dataset S6
Genes (2360): LRP2 GBE1 TSEN2 COX6A2 USH1C DNAAF11 NDRG1 P3H2 IGFBP7 GPNMB CNGB1 MCM3AP SOST TRAPPC9 TRAPPC10 FGG KDSR HYLS1 USP18 CHST6 SPEF2 KIF14 IQCB1 COG6 SH3TC2 SPRED2 SLC5A5 TNFRSF11A CFAP44 C1QB CNNM2 CCDC174 SASS6 ANKLE2 ZMYND10 CTNNA2 CACNA2D2 CERS1 PSMC3IP CEP135 HIKESHI COX20 GCH1 KRT18 ANO10 RECQL4 SFTPB TMEM132E SP7 PNKP MPDZ CAD SUOX CSPP1 CYBC1 NXN NTHL1 NUBPL APRT TMPRSS15 JUP COQ6 LAMB3 DTNBP1 PRSS12 GCDH GALT IQCE ERCC2 SLC22A12 TACO1 CYP11B1 KRT14 CLDN1 MFSD8 CR2 MME ADGRG1 TREX1 EDEM3 MRPL44 USP53 TBC1D7 HNMT SLC25A26 SPTBN4 IL10RB PHOX2A LDHA ALDH7A1 CRYAA UQCRQ TCTN1 BBS12 ERBB3 HPS4 OTOG MC4R NAGS COA8 PARS2 SAMHD1 MAN2C1 VWF DCPS COL17A1 MESD TSPYL1 POMGNT1 LZTFL1 NDUFS2 LGI3 PRDX1 TUBGCP6 WRAP53 IFT140 GJC2 AAAS PIGT GRHPR YARS2 ATP13A3 ABCB11 ATM PCYT2 KISS1R SPPL2A KRT83 MASP1 CFAP251 HJV KY ANK1 G6PC3 TRAPPC11 CPAP PROM1 SLC35D1 DDC PEX1 RNASEH2B SRD5A2 GPAA1 ISCA2 SLC25A22 FIG4 HSD17B3 GLYCTK PDE6B TAF6 FAM20A RBBP8 SULT2B1 SQSTM1 LRPAP1 RNASEH2A MKKS SGCG ADAM9 PIGQ DNAH10 MVK DDB2 RARS1 GNRHR SYNJ1 TOP6BL SQOR SERPINE1 SLC16A1 EIF2AK3 FANCM IL7R IQSEC1 PIP5K1C ERAL1 RDX ABCG8 TGM5 TMEM53 PPP1R21 FECH LAMA2 TTC12 CNPY3 D2HGDH PPP1R15B SARS1 XPNPEP3 SMPD1 PIGH SLC13A3 BSCL2 CARD11 DLAT PADI6 PI4KA GLUL SLCO2A1 GZF1 CARMIL2 PMPCB CYBA DYNC1I2 LRPPRC ZP2 IFT172 VPS13B DHFR WDR73 MYMK NCF2 TJP2 PYCR2 PTS DOK7 SAMD9 PLCZ1 ZNF341 GHSR ALOX12B ERCC4 AMHR2 VPS51 ATP8B1 LAT CAPN3 ADAMTS18 SCNN1A ZNF699 LTBP1 INPP5K XDH LPL PRF1 SMO MSTO1 HSPA9 DOCK6 IDUA FGA COLGALT1 CUL7 ACOX2 ACP5 ABCC6 CD3G CYP2R1 QDPR COL13A1 TBC1D24 SLC19A3 JAGN1 DHCR7 COG1 TET3 APTX CFAP418 GHRHR TLE6 POLR1C SRD5A3 TKFC GUCY1A1 ACAT1 NAA20 MALT1 CRTAP SERAC1 COL11A1 ST3GAL5 PCSK1 ERLIN2 KIAA1549 NDUFAF6 PPIL1 APC2 IER3IP1 KCNJ1 ORC4 CASQ2 AK1 CTC1 ETHE1 MAP3K20 SLC6A17 TSHR COG4 FTO FDFT1 SLC12A3 CNTNAP1 LHX3 NDUFS7 DNM1L ZSWIM7 SIL1 DCC SNIP1 CABP2 KCNJ13 IFNAR1 TONSL GNPAT DYNC2I2 SLC45A2 SLC37A4 TTI2 TNIK MRPS22 LMNA FRRS1L SLC38A3 RAD50 FGD4 TOR1A CLMP STRADA EPS8L2 ARL3 DHH ILDR1 TMC8 QARS1 MSRB3 ENPP1 GPI PIGL PITRM1 SLC4A11 SPINT2 BLOC1S5 NUP188 NRL PCDH12 SCN9A ITPA NUP93 CTU2 PIGC TTC19 LRTOMT KLHL3 SUMF1 PCCB FNIP1 RPE65 SLC7A9 ISCU NKX6-2 PRKRA ALKBH8 OTOA SLC36A2 HACD1 RFC1 NTNG2 MEGF10 IL6ST B9D2 ADD3 RRM2B SLC6A19 CLDN16 COPB1 RIPK4 DTYMK MRPS16 CLCC1 LSS MICU1 ARHGDIA THUMPD1 CSF3R MASP2 ZNF408 WASHC4 ANGPTL3 LYST CD79B HAVCR2 PCCA XYLT2 SPIDR PIK3CG CIB2 PFKM PKD1L1 MTHFS RPL3L ACP4 ARL2BP CTSK HADH LACC1 LBR SLC9A1 RNF170 SLC39A13 MPZL2 CABP4 LMOD2 NGF CSF1R WDR35 ELAC2 LIG3 UROD POMT1 DNAAF2 AURKC SMPD4 ELOVL1 ADGRG6 DYSF TXNDC15 GSR SLC2A9 SCUBE3 ERCC6L2 NBEAL2 PTF1A ARSG GFM1 TMEM107 DNAI2 SMG8 CYP27A1 MED17 GFPT1 METTL23 ENO3 MMUT AP4S1 HPDL CDH23 EDN3 HPSE2 SOD1 OPA1 IL36RN KRT25 FGFR3 PEX13 DNAH2 TUSC3 NHP2 VMA22 LRIT3 ATP2A1 ECM1 SLC5A1 APOA1 M1AP KIRREL1 SLC1A4 CLDN14 TSPEAR ODAD1 BHLHA9 BBS2 ROBO3 ODAD4 MMP20 ORC6 SPEG ALDH1A2 ASS1 KLHL40 NECTIN4 CHRNA3 COX15 NR0B2 CRB1 FLG2 ATOH7 PEX10 GP9 GNAT1 MEI1 CRPPA UNC13D ITGA3 SLC25A38 PRKN PAPSS2 CYP1B1 COL3A1 ABHD12 CASR INTS1 TECRL SDHA TYR EIF2B2 GLIS3 FIBP DNAJC6 UVSSA ALG6 P4HTM STUB1 HPCA DPYD RCBTB1 HGD PTH KARS1 CFL2 MYBPC1 MAN1B1 SLC24A5 LTBP4 IFT27 SLC22A5 CENPF REEP6 H6PD F13B MRAP NUP107 TMIE KCNE1 FARSB ASPH NDUFC2 SLC24A1 ITGA7 ABCA2 AHI1 AGXT ASPA RAB3GAP1 ADK NDUFAF8 TNNT1 F7 MMAB GBA2 GLDN BCKDHB COX4I2 WRN RSRC1 HTRA2 IL21R B3GLCT MTTP ABCC9 SLC12A1 SLC25A1 SP110 HOXC13 KLHL41 MSH6 KLHL7 DCHS1 LPIN1 HOXB1 ST14 NDUFA8 P3H1 LTBP2 ADAM22 HOXA1 HIBCH CCDC40 ALDOA DRC1 OPA3 FAM149B1 SEC24D KRT85 MKS1 CFAP58 GRAP OSTM1 CD3E GLB1 TMEM231 BBS1 PLAA PHKG2 FREM1 CYP26C1 AEBP1 TIA1 CD27 SELENON TCAP TPK1 CUBN SLURP1 MCM4 GSC EVC2 ADCY6 GIMAP5 ITGA2B CFAP69 WDPCP PDE2A DHX38 CPE TENT5A CDHR1 AP1S1 CYP27B1 SLC2A1 HADHA LIPN UGP2 DMGDH SDHB SLC4A1 TAPT1 ANAPC1 MCPH1 KIF12 DNAAF5 IL2RB FLVCR1 LHCGR WNT7A ESPN KATNB1 MLPH AGRN KPTN IL6R SPINK1 AP4M1 CNTNAP2 DOCK2 C6 CFAP43 SERPINB7 SCARF2 DNAI1 CHAT WDR19 AMPD2 THG1L UFM1 CA5A S1PR2 TBC1D2B UQCRC2 PRPH2 CYP2C19 TMX2 WFS1 CTDP1 PIGU SLC25A20 ATR PRKCD NDUFV2 CDH3 COQ9 TERB1 CDSN LPAR6 GMPPA VRK1 ACAN CTSA PMS2 UGDH KATNIP IL10RA RPGRIP1 BTD PLOD3 PDE10A GDAP2 TECR PRDX3 SLC39A4 YIF1B TCTN2 PGAP1 MAT1A DOCK7 PGM1 GRM6 GOSR2 TPO CFAP52 MGP CYP2U1 SORD KLKB1 PIGS ODAD2 SMG9 COQ2 GP1BA ITCH POMT2 PDHA2 BCS1L RALGAPA1 TIMM50 FMO3 KHDC3L SGCD HSF2BP GRIN1 SGCA TRMT10C TMEM70 TOP3A PPIP5K2 ACTL9 DLD POC1A ZFYVE26 ELMO2 HR PEX12 ADCY5 SEPSECS CYP11B2 PTPN14 HAMP SPAG1 CYP4F22 FTCD UBR1 LYRM7 TPRN HYDIN LMF1 IRF9 SPARC ZAP70 DSG1 RBP4 POMGNT2 PLK4 TAF2 DYNLT2B SLC17A5 ABCA4 RAB18 DAG1 P2RY12 TBXAS1 PEX2 FSIP2 RMND1 MAPKAPK5 MSH4 CHRNE LIAS LOXHD1 LIPE CAST MCCC1 SLC30A10 MTRR IREB2 GEMIN5 CCDC88C KIDINS220 OCA2 PPA2 AGPS ARL6 LGI4 B3GALT6 TRMT5 AMPD1 COL1A2 FERRY3 DHPS PIDD1 MESP2 IMPG2 GPX4 B4GALT7 ZFYVE19 LRRK1 JAG2 CLRN1 NT5C3A SLC30A9 ITGB2 INVS CDK10 DST BLM ABAT MPLKIP SLC34A1 COA6 SLX4 GINS1 AIMP2 MECR FGF3 CDC14A DZIP1 GLE1 FA2H GLRX5 OGDHL NALCN PADI3 SNX10 DDOST FARS2 RSPO4 AIMP1 DHODH AP3B1 SLC10A7 PLCE1 TMEM216 MRPL3 RIPK1 DSTYK HTRA1 SBDS ADAR DDX59 BMP1 FYB1 LAMB1 TRIP11 SDHD KCTD7 NDUFS3 TAF8 CLCN7 PIGO CLCN2 VLDLR ABCB4 RP1L1 XPA DARS2 PCBD1 ZNF526 QRSL1 PHKB SYNE1 ALDH5A1 DCT CANT1 ZNFX1 B9D1 MTRFR BCHE SERPINF1 SCO2 DAAM2 EPM2A SLC6A6 AGTPBP1 UBE2T PNPT1 KERA SFRP4 USB1 CFAP53 MGME1 F12 PNP NAXD PLCH1 WNK1 AUH MTFMT SPART STT3A EXOC7 ZNF407 RAD51C ANO6 PIEZO2 NUP85 CNGB3 PYCR1 DPYS SLC35A3 DENND5A WIPF1 PDSS1 TRAIP LARS2 SMOC1 ADAMTS13 CLDN19 RXYLT1 CTSF HSD17B4 PIGB NSUN3 DSC3 RAB28 ZBTB11 OTUD6B FCGR3A SLC13A5 MTMR2 MYLK IRAK4 TCTN3 FGF5 SCN1B TNFSF11 NPPA EXOSC8 ACY1 CFH TLCD3B TENM3 INPPL1 TNFRSF11B ALMS1 MGAT2 MATN3 MYD88 DPH1 FANCC CHRM3 WDR62 MARS1 PXDN CPAMD8 BFSP1 HPS5 PYGL DNMT3B DPM1 SLC35A1 PRDM12 ECEL1 TCF12 MYH7 EXOSC2 LRIG2 FLVCR2 MPL IDH3B ALOXE3 CFAP410 CHRNG SLC18A3 MYORG GPIHBP1 GMPPB GLI1 MAB21L2 SERPINH1 CFAP65 PTH1R NEK9 CAVIN1 ACADS AKR1C2 DCDC2 WLS SBF1 ALDH1A3 DOCK8 DIS3L2 GLRA1 CCDC8 AGA VPS50 CCT5 PUS3 NNT WDR1 PPARG ARSA POR PTRH2 ALDH18A1 AICDA WASHC5 ALDH6A1 SACS MYL2 TMEM222 NECTIN1 ISCA1 PLG GTF2E2 PLOD2 GP1BB COL25A1 HLCS PREPL PDHX APOB SLC5A7 TP73 CEP55 DSP RSPH1 HMOX1 MTHFR C8B VPS33A DRAM2 SMARCAL1 MYL3 NCF4 SNAP29 APOE LONP1 C12orf57 PRLR PGAP2 MYF5 GRID2 B4GALNT1 ADAMTS10 CD36 FAM20C NARS1 RUSC2 GNE CCDC134 BRF1 ERCC1 LMAN1 EVC TMEM165 RTN4IP1 KCNV2 NUP133 DEAF1 NFASC RORC VIPAS39 HKDC1 ITK MYO5B PEX6 AP1B1 GDF6 PDE6G ACAD9 FGF23 NDUFV1 DDHD1 SLC46A1 DUOX2 POMK COLEC11 KCNQ1 CFAP298 PIGV ERCC8 TUBB8 PNPO SPG7 VPS13D BBS9 DNAJB13 CYP4V2 FDXR NDUFA12 PSPH MAPKBP1 SERPINB8 ATIC PKHD1 MPV17 CD151 MYO15A EPG5 COL6A2 GLRB ERLIN1 SLC10A1 NADSYN1 SERPINC1 SCARB2 TET2 TMEM218 IFT56 RAB33B APOC2 RNPC3 FKTN FAH HARS2 PTPN23 DNAH8 MYO18B CLDN10 CFAP91 PEX16 PSAT1 PDE6C PDHB KCNJ11 COL9A3 ACTL6B ARG1 GALK1 KIFBP COG7 WNT10B ALPK3 NCKAP1L NT5C2 GPT2 EXOSC9 ADAMTS2 CFAP45 TMEM138 MUSK EYS CERKL OBSL1 NDST1 HAAO ATF6 JAK3 BLOC1S3 KIZ FCHO1 SFXN4 VHL EMC10 BPNT2 LEMD2 LRMDA GTPBP2 BBS10 TGM1 TULP3 RAB3GAP2 MDH2 TREH SCO1 SCN4A GEMIN4 TPRKB SOBP AMN KNL1 LAMB2 DLL3 EMP2 HPGD HEPACAM IL12RB1 GNB3 CHMP1A STN1 SLC5A6 TMEM260 MINPP1 POLR3K SLC12A6 TRIM32 ELP2 SI GRM1 FKBP10 GATA5 DNAH17 RDH12 CLCF1 STAG3 AFG2A FLNB BIN1 COG5 SYT2 ERCC6 IARS1 ALG3 VDR PTPRQ REEP1 HYAL1 LCT CD3D PSAP SPTBN2 UFC1 MMP13 TIMMDC1 FOLR1 TF DBT DYNC2I1 TSHB SLC6A20 PMP22 IL11RA ALDOB ANTXR2 IFT74 IDH3A USH1G TMCO1 STAC3 MYPN RPGRIP1L SLC7A6OS SUCLG1 NBN ATAD3A HSPD1 TRPM6 DNAH9 FAT4 CPS1 TELO2 MMP9 IL17RA SLC2A10 TDP2 FRAS1 WDR72 FUCA1 TRIOBP ACO2 ZNF142 CD79A IKBKB MLC1 CARD9 MAK FBLN5 GM2A PLEKHG2 KANK2 PEX14 ROM1 CLN3 BCKDHA EPRS1 PMM2 TGDS CACNA1B CEP57 BMPER HSPG2 MMP2 TMEM94 ANKS6 SARS2 DCAF17 ITPR1 ATP6V0A4 EPCAM GPR68 CA2 KIAA0586 HPS3 EIF2B5 TALDO1 NAPB LARGE1 LMBR1 C3 SCN5A PERCC1 KIF1C LMOD3 DMP1 CEP41 ABCG5 PHYH C19orf12 TWNK CEP290 MPDU1 SAR1B CYP17A1 TRAK1 COL6A1 TEX14 AGL WNT2B RETREG1 ADARB1 ADAT3 MMACHC CEP19 AMH DGKE ZP1 KRT5 GHR CLEC7A GNB5 NAGLU DSC2 GPC6 AGTR1 NEK1 LINS1 PAX1 SLC39A8 GUCY2D BRCA1 AKR1D1 POC1B NSUN2 DDHD2 CD19 NDUFS8 HTT TH RAB27A GSS TMEM126A TRIM2 ARSK VPS13C CTH ST3GAL3 TERT TFRC INPP5E GNPTAB GJB2 ADSS1 TULP1 NADK2 SPTA1 TCIRG1 NEFL C1QBP LIPT2 ETFB CHST3 LDLR SHMT2 CFAP300 MAPT MLYCD UPB1 NPHS2 MMAA GALNT3 ETFA TAC3 STAT2 MPZ OSGEP KIF7 DPM3 RBL2 SLC52A2 HOGA1 SEMA4A TCF3 LMBRD1 PLCB1 ATP6V1B1 NGLY1 TARS1 CD320 FH PRORP CHKA CHSY1 MLH1 DNASE2 BLVRA TAF13 FSHR ATP13A2 TYMP NDUFS4 GFI1B MED25 C8A ABCA3 DIAPH1 GUCY2C PEX11B NR1H4 CRB2 PAX7 SLC26A3 MCOLN1 UQCC2 EXOSC3 POMC NDUFA11 MAG SPG11 PINK1 PLCB3 DPM2 RMP64 NRCAM FYCO1 UMPS TKT RNASEH1 ATG7 CDT1 CEBPE TEX15 MCM9 COL6A3 ALX3 GNPTG HSD11B2 PARK7 SELENBP1 DNAH11 LEPR PIK3R5 HMGCL CEP112 CEP104 GATM AFP UBA5 IMPG1 ABCA12 CEP78 PPCS PEPD NARS2 RAG1 HFE SVIL FUT8 DZIP1L PMPCA MTX2 CASP14 BPGM ENTPD1 ITGB6 PIGM TXNL4A SLC7A14 NPHP3 GAA GCNT2 RELT PGM3 CEP164 GPSM2 ADSL DYM KYNU UNG ARFGEF2 NBAS COL7A1 IGLL1 MEFV SLC34A2 KIAA0753 COLEC10 F13A1 HSD3B2 HELLS HACE1 POPDC1 ABHD5 CNGA3 DDX11 NPR2 GPHN CCBE1 PRIM1 CEP152 GJA1 SFTPA1 COL4A3 CFI CDAN1 GNS G6PC1 OPTN MRE11 GOT2 GRIP1 B4GAT1 SKIC3 GAN STX3 AARS2 CSF2RB TBCD PISD DNAJC21 TRNT1 MYO7A ACE KLK4 DNAAF1 SURF1 POLRMT CPN1 SPG21 PLA2G7 SLC25A13 STRC UBE3B TNFRSF13B ESCO2 BUB1B TRMT10A COASY AK2 BEST1 FOXRED1 CTPS1 CTSD SLC44A1 HSD3B7 CLCN1 FOXE3 DYNC2H1 LRBA SLC12A5 EARS2 SLC25A46 CD70 AGT HERC1 PRSS56 ABCC8 VMA12 DNAJC3 DHCR24 IMPA1 STRA6 GATC GFRA1 PIK3C2A PIGK ATP6V1A SLC2A2 WDR45B CIT ADGRV1 MANBA IL2RA OTOF NFS1 B3GALNT2 FASTKD2 BSND NHLRC1 SUCLA2 EDN1 ETFDH MIPEP PNPLA2 MBD4 LOXL3 SERPING1 GCM2 SDHAF1 MERTK FXN FLAD1 AP4E1 ATP6V0A1 GH1 RFX5 FANCE GNMT CLN5 AARS1 LRP5 SOHLH1 AGPAT2 SLC11A2 WWOX DNAL1 DSG4 TRIP4 LRP4 SLC27A4 TRHR PLCB4 GRXCR1 SPINK5 HERC2 PROC SLC35C1 NPHP4 MTO1 TRAPPC12 NEUROG3 DNAAF19 DNAAF3 GJB3 NEK10 NCAPG2 TPP2 VAC14 DOLK PKDCC PUS1 STAMBP POP1 KCNJ16 MOCS1 L2HGDH SMOC2 PLA2G4A TMPRSS3 CRLF1 TRDN PIGG MAB21L1 OAT EMC1 SLC7A7 NUP88 EXTL3 TTLL5 ALG2 MYL1 ODAPH STIM1 SCNN1B ENAM PLEKHG5 ARPC1B XYLT1 TRMU SH3PXD2B ACOX1 DHTKD1 WARS2 TUBGCP2 IVD COX6B1 NPC2 BLTP1 IGHMBP2 DSE CSGALNACT1 EXT2 PEX5 RDH5 C14orf39 ATP5F1D TCN2 MEOX1 YY1AP1 GPD1 DNAH5 PAX3 NIPAL4 SLC38A8 ADAMTSL2 NSRP1 CTNS PLOD1 NDUFAF3 YRDC F11 TBX15 FOXI1 DMXL2 NMNAT1 FTL SZT2 LIPT1 SLC45A1 AMACR CP PIGP C2orf69 SGO1 TPI1 PUS7 FOXN1 AIRE TTC21B MRPS34 HID1 KIAA0825 ALAD LIPH B3GAT3 PIGF PIGN CRYAB KITLG COLQ VPS33B EDAR TACSTD2 GGPS1 CFTR CD4 TTC5 FANCA TECPR2 YIPF5 RAG2 CHKB DHDDS ELOVL4 ESRRB MED23 WNT10A FLG TPP1 TRAPPC2L KIF1A FREM2 ALG11 CPT2 GCGR NR2E3 HEXA NDUFS6 FZD6 TUFM PANK2 IPO8 PPP2R3C RAB23 CEP83 AMBN CNNM4 AGK GUSB IFT54 RTTN PCNT TDRD7 POLH LIG1 PLD1 FBP1 OTULIN PLCD1 RFXANK DNAJC30 STX11 SLC6A5 MCEE UNC80 NAGA NEK8 ISG15 C1QC AP4B1 DGUOK ZBTB24 CD59 MCCC2 TTN INSR FANCL IARS2 TP53RK TMPRSS6 TRAPPC6B MFRP MYSM1 KCNMA1 EFL1 CWC27 EMG1 EXOC2 KRT10 ABCD4 NDUFA9 SLC25A12 SUGCT SIX6 GAMT ASNS PJVK PATL2 PYROXD1 SLC25A19 GAD1 FBXO7 ACBD5 TBX4 CYC1 FAN1 HADHB GGN TSFM AHCY IFIH1 NDUFAF1 CIITA CPLANE1 KCNJ10 XPC BRCA2 SLC1A1 LRSAM1 DNAJC12 LAMA3 LIFR GDAP1 LZTR1 ACADVL ITGB4 SLC12A2 PAPPA2 MRPS2 TTC21A CPOX SUN5 ADPRS VPS45 REN IGF1R MC2R IFT43 TPM3 MFF LIG4 VKORC1 CCN6 CIB1 FANCI FGB TACR3 UROS ZNF423 TBX19 SCYL2 EOGT BBS7 LDLRAP1 TNFRSF10B MMADHC GCK TG FBXL4 SLC4A4 DDRGK1 MOGS PNPLA1 NSMCE2 TTPA GLS MSH3 CYB5R3 GYS2 SLC39A14 LAMA1 CACNA1D TMEM126B CACNA2D4 NOS1AP PDP1 MSH2 UNC45B RNF216 ATP7B TAT UGT1A1 GALNS DBH VAMP1 NPHP1 OPLAH COL18A1 SPR PCDHGC4 COQ4 OXCT1 TRIT1 MCM10 MED27 FKBP14 ECHS1 MYOD1 SYNE4 DES FKRP RFT1 CDH11 CDCA7 NEMF HARS1 RUBCN PSMB10 RSPO1 VPS53 TMC1 TECTA EFEMP2 ALB PAH DRC2 LAMC3 FOCAD NDUFAF5 MSMO1 TRMT1 METTL5 RAX EDARADD AFG3L2 NT5E WNT1 GYG1 SHOC1 TRIP13 TYRP1 MOCOS FERMT3 ADAMTSL4 DPY19L2 PLA2G6 SLC24A4 UFSP2 AASS RNASET2 NPC1 NAXE TFR2 SLC6A9 NHLRC2 TBCK PIEZO1 ANK3 AGBL5 ALDH4A1 ODAD3 COX4I1 TMEM237 NEB POLR3GL ORC1 NCF1 SLC5A2 POLR3A BTG4 NTRK1 GRM7 POLE COX16 HHAT PCYT1A FCSK LHFPL5 XRCC2 UNC45A CHRNA1 SLC29A3 ESR1 ATAD1 GALE PDX1 CRBN AOPEP ARL13B RBCK1 CD55 MYO9A ARSB CWF19L1 CARS2 PPIB LCAT TASP1 SNX14 GALC SPRTN NPR3 DNAH1 EIF2B4 IL1RN CERS3 PEX3 PIBF1 GRN DYNC2LI1 SEC23A PERP DNAJB2 KCNA4 LIM2 TMEM38B VPS13A LDHD CYB561 ORAI1 CEP250 HBB PEX19 MTHFD1 AQP2 TSEN15 EPB41 FCN3 KDELR2 TBX6 DNMBP COL4A4 TK2 DNASE1L3 HPS1 ANTXR1 XRCC4 NDUFAF2 RSPH3 PPT1 WDR81 PDXK IFT122 CPSF3 SHQ1 ZC3H14 SLC34A3 CLPB ACAD8 CIROP ABCC2 LNPK HGSNAT SLC25A4 IGFALS BAG5 POLR3B AIPL1 ADA ARMC2 SLC25A15 HESX1 PDZD7 DCLRE1C RAPSN ALG12 ABCA1 PRG4 DEGS1 C2CD3 NME5 MADD ERCC3 CRYBB3 SAG RSPO2 BMPR1B RPIA C5 MPO DNAAF4 DOCK3 MFN2 GORAB PGAM2 CCDC32 PRMT7 FANCG MYH3 VWA1 SLC33A1 CC2D2A MTR NANS ZNF469 PRICKLE1 CYP21A2 TUBGCP4 WDR4 HEXB TTC7A MARS2 DNHD1 F5 DARS1 LIPC MOCS2 GIPC3 POLG ADA2 COX6A1 IFT81 RARS2 ASCC1 BBS4 TREM2 ASPM GFM2 DUOXA2 SOX18 VPS41 PET100 PRDM5 QRICH2 RELN RHO HFM1 AFG2B TNR TIAM1 NLRP1 EDNRB ERCC5 SDR9C7 SLC26A2 ARV1 CLCNKB CYP7B1 IFT80 AMT PMFBP1 RNASEH2C IFNGR1 YARS1 PTPRO LRAT RFX6 MUTYH FDX2 POPDC3 PROS1 PCDH15 EIF2AK2 RP1 RINT1 CD8A RARB GALM MYO5A EXOSC5 ATP6V0A2 SPATA7 TMEM63C EIF2B1 ALDH3A2 PRX SLC52A3 IL17RC MPI LTBP3 TARS2 CCDC39 CEACAM16 TRAPPC4 MAN2B1 SGPL1 AP3B2 PEX26 SLC26A4 ZMPSTE24 MYBPC3 SETX LAMC2 RBM8A IYD HYCC1 CPA6 TMEM67 TOE1 PLEC DNAJC19 ARMC9 MICOS13 GRIK2 ACTA1 DSG3 CPT1A CILK1 PIK3CD LCA5 GDF1 ADAMTS3 VPS35L GDF5 GGCX TSEN54 MYH2 GLDC FMN2 PLPBP NDUFA2 NFU1 EXPH5 HPS6 CHRND DHX37 CA12 SLC9A3 ALX4 NPHS1 ASAH1 FANCF CKAP2L NDUFA10 CLN6 COL27A1 FBXO43 LARP7 ACADSB MNS1 RNF168 CATSPER1 STIL SECISBP2 TRPV6 CDK5RAP2 PRKG2 MYO6 PYGM BBS5 JPH2 CBS ATP1A2 MEGF8 OTOGL CPLX1 ZNF335 BCAS3 MITF GJB6 HMGCS2 STAR ALG8 SCAPER CLP1 NME8 PHGDH JAM2 TMTC3 FERMT1 SLC26A8 TTC8 ALG9 CDC45 COQ8B CSTB RYR1 UQCRB GALNT2 CTSC ALG1 UCHL1 CRADD TRIM37 MMP21 KREMEN1 USH2A F10 CCNO DPAGT1 IFT52 ROGDI COA7 ALG14 PNLDC1 THOC6 ARHGEF18 RTEL1 NDUFB8 ITGA6 EIF2AK4 CAPN1 TTC29 EML1 CAPN15 DONSON HINT1 ANO5 ASL CYP24A1 SUFU DSG2 ALPL ATP5MK SBF2 FLI1 NDUFS1 TMC6 DRC4 COQ8A AVIL SLC19A2 INS FITM2 TGFB1 GFER FANCD2 CDIN1 PIGY POLR1D ELP1 HK1 NCAPD3 ROR2 TOGARAM1 MYO3A TANGO2 PGAP3 KRT1 MFSD2A SLITRK6 HAX1 PRUNE1 UBE4A RFXAP BRAT1 ALS2 WBP2 AP5Z1 DNM2 F2 PNPLA6 HMX1 SGCB RIC1 CRYBB1 STAT5B RIMS2 ATCAY HES7 TBCE SC5D SLC3A1 TYK2 PC RD3 PEX7 TBC1D23 CHST14 DDR2 EIF2B3 IFNAR2 LIPA GTPBP3 RLBP1 IL17RD RIN2 ACADM SGSH ADAMTS17 PDSS2 CEP120 NRXN1 IBA57 GYS1 REL PITX3 KDM5B HPD SEC23B VPS37A SCYL1 ITGA8
